Source: Rummagene, which extracts columns of genes from supplementary tables. Genes are given as human symbols even where the study used another organism, and not in the table's order.

Genes (17): HR, EPB41L3, RGL1, SLC8A1, COL2A1, EGR2, C5AR1, STOX2, PDK4, CD1D, PURG, HMOX1, IGLON5, CLEC7A, KCNK10, ASIC1, MAFB
Column: fonc-11-584884.nxml--Gene
Caption: and COL2A1 were finally screened out by multivariate Cox regression ( Figure 5D , **Table 3**)  Identification of hub prognostic mRNAs through univariate Cox regression-lasso regression-multivariate Cox regressionHRPURGSTOX2KCNK10COL2A1CD1DMAFBRGL1SLC8A1ASIC1EPB41L3EGR2HMOX1CLEC7APDK4IGLON5C5AR1

Paper: PMC8063692
